Gene lists read by software from the paper's tables and supplementary files (Rummagene). Names were converted to human gene symbols, whatever the organism studied; row order is not kept.

Genes (15): ABCA1, ABCG1, ABCG5, ABCG8, APOB, APOE, COL1A1, COL3A1, CYP7A1, HMGCR, HMGCS1, MMP2, MMP9, SCARB1, SREBF2
Column: fphar-12-719750.nxml--Gene
Caption: PCR Master Mix (Vazyme, Nanjing, Jiangsu, China) and the primers with sequences listed in **Table 1**  Sequences of primers for qRT-PCRABCA1ABCG1ABCG5ABCG8HMGCSHMGCRAPOBAPOESR-BISREBP2CYP7A1COL1A1COL3A1MMP2MMP9

Paper: PMC8517704
